Paper: PMC5807419
Source: Rummagene, which extracts columns of genes from supplementary tables. Genes are given as human symbols even where the study used another organism, and not in the table's order.

Column: fphys-09-00044.nxml--Gene
Caption: Primary CoQ**1**  Clinical phenotypes caused by mutations in CoQ synthome and the effect of CoQ10 therapy in humansPDSS1 (COQ1)PDSS2 (COQ1)COQ2COQ4COQ6COQ7ADCK3 (COQ8A)ADCK4 (COQ8B)COQ9
Genes (5): COQ2 COQ4 COQ6 COQ7 COQ9
